Paper: PMC6082163
Gene lists read by software from the paper's tables and supplementary files (Rummagene). Names were converted to human gene symbols, whatever the organism studied; row order is not kept.

Column: v1.xml-Table_2-Gene
Genes (12): GNAS TET2 CBL JAK2 PPM1D BCORL1 SF3B1 TP53 SRSF2 ASXL1 GNB1 DNMT3A
